Paper: PMC5988570
Source: Rummagene, which extracts columns of genes from supplementary tables. Genes are given as human symbols even where the study used another organism, and not in the table's order.

Column: mmc2.xlsx-Proteins-Gene_names
Genes (161): A1BG, ABHD6, ACSL4, ACSS1, AFG2A, AGPAT1, ARAF, ATG7, ATP5MG, ATP6V0D1, ATXN10, BLK, BPGM, C1R, C8B, CASP8, CBX1, CBX5, CD74, CDH13, CES1, CFB, CIAO2A, CLEC3B, CNNM4, COL1A1, COL5A2, CPSF1, CSTA, CSTF2, CTBS, CTSH, CYP27A1, DIAPH2, DNAJC7, ELN, ERAL1, EVL, FABP3, FBXL8, FDPS, FGL2, GMPR2, GNS, GPC4, GRK2, GSDMD, HBE1, HDAC1, HDAC6, HDDC3, HP, HSPA2, HSPB6, HYPK, IBA57, IL4I1, ILKAP, INPP5D, ITGA3, KALRN, KIF2A, LCP2, LIMK2, LMO7, M6PR, MAOB, MARCKS, MEP1A, MISP, MPG, MRPL45, MRPS17, MRPS18C, MTPN, MUC1, NCAPD2, NCKAP1L, NDUFAF4, NECTIN3, NFYC, NHEJ1, NHERF1, NMT1, NT5E, OGT, ORM1, PATL1, PCBD2, PCDH1, PDCL3, PDIA5, PEX14, PFKFB2, PIK3C2B, PIP4K2C, PLS3, PNPT1, PPIH, PPIL4, PPM1A, PPP4R2, PPP4R3A, PSMB4, PTGR2, PUDP, PURB, RAB32, RAB35, RAB43, RAB4A, RBBP7, RBP1, RENBP, RIDA, RIPK3, RPS6, RRP7A, SCPEP1, SEC16A, SERPINA4, SF3B4, SIRAL1, SLC35A2, SMS, SOD3, SRM, SRP9, SRPK1, STAMBP, STK3, STT3B, STX4, TAB1, TBCB, TBK1, TGFB1I1, THY1, TIMM13, TM9SF3, TMED2, TMX3, TOPBP1, TPRKB, TSLIG3B, UBE2G2, UBR1, USP19, USP4, VAPA, VPS35L, WAC, WAPL, WARS2, WDR26, XIAP, XPO7, ZC3H4, ZDHHC13, ZMPSTE24, ZNF638
